Paper: PMC12179224
Source: Rummagene, which extracts columns of genes from supplementary tables. Genes are given as human symbols even where the study used another organism, and not in the table's order.

Column: fmed-12-1574132.nxml-Table_2-Immunophenotyping_indexes
Genes (9): ANPEP, CD33, CD34, CD4, CD7, ITGA2B, ITGB3, KIT, NCAM1
